Source: Rummagene, which extracts columns of genes from supplementary tables. Genes are given as human symbols even where the study used another organism, and not in the table's order.

Genes (695): A1CF, AATF, ABHD3, ABR, ABTB3, ACADL, ACER3, ADAM18, ADAM32, ADAMTS17, ADAMTS20, ADAMTS6, ADAMTSL1, ADAMTSL3, ADARB2, ADCY5, ADD3, AFTPH, AGBL4, AGFG2, AGPAT4, AKAIN1, AKAP10, AKT3, ALDH1A1, ALK, ALKBH1, ALX4, ANGPT1, ANKH, ANKHD1, ANKRD28, ANKS1B, ANO4, ANO6, APBA1, APBB2, APPL2, ARFIP1, ARG1, ARHGAP26, ARHGAP28, ARHGEF11, ARL15, ARMH3, ASAP1, ASTN1, ASTN2, ATAD2B, ATOH8, ATP11B, ATP5PO, ATP9B, ATXN1, ATXN7L3B, BAHCC1, BATF, BBX, BCAS3, BCAS4, BCL11A, BCL9, BCR, BEND4, BLM, BLMH, BLNK, BMPR2, BPIFC, BRINP3, BTRC, BZW1, C6, C7, CA10, CA8, CABLES1, CACNB4, CACNG3, CALCOCO1, CALN1, CAMSAP2, CAP2, CAPN7, CAPRIN2, CASZ1, CBL, CCDC171, CCNY, CCT6B, CD44, CD46, CD47, CD8B, CDH12, CDH13, CDH18, CDH7, CDK14, CDK15, CDK17, CECR2, CEP41, CEP83, CFAP299, CFAP43, CFAP54, CFLAR, CHGA, CHMP3, CHRM2, CHST15, CHSY1, CIAO2A, CISD2, CLMN, CLPB, CMKLR2, CNTN1, CNTNAP2, CNTNAP5, COG7, COL14A1, COL15A1, COL22A1, COLEC12, CPS1, CPSF6, CPXM2, CREB3L2, CREM, CRNN, CRTC3, CSMD1, CSMD3, CSNK1E, CTDSPL, CTNNA1, CTNNA2, CTNNA3, CUX1, CYFIP1, CYRIB, DAGLA, DAZL, DCAF5, DCUN1D4, DDX59, DEK, DENND3, DHCR24, DHFR, DHX37, DICER1, DLC1, DLEC1, DLG1, DLG2, DLGAP1, DMGDH, DNAH6, DNAH9, DNAJB6, DNM3, DNMBP, DNMT3A, DOP1A, DPP6, DPYD, DRAM1, DSC2, DSTYK, DTNB, DUSP6, EDIL3, EDN1, EEIG1, EFCAB13, EFCAB5, EGFR, EIF2AK3, EIF3H, ELK3, EMB, EMC2, EMSY, ENPP1, ENPP3, ENTHD1, ENTREP1, EPAS1, EPHA7, EPN2, EPOP, ERBB4, ERC1, ETAA1, EXOC6, FAM135B, FAM193A, FAM53A, FAT1, FBXL20, FBXL7, FGF10, FGF12, FGF5, FGGY, FMO2, FNDC1, FRA10AC1, FRMD6, FRYL, FSTL1, FSTL4, FURIN, FUT8, FXN, FZD7, GAB1, GABRB1, GALNT13, GATA6, GHR, GIMAP4, GLI3, GLIS3, GNAQ, GNG12, GNPTAB, GNS, GPAM, GPC5, GPR156, GPR160, GPR63, GRB14, GREB1L, GRID1, GRID2, GRIK1, GRIP1, GRM8, GSDMC, GSK3B, GTF2I, HAND2, HECTD4, HELB, HIVEP1, HIVEP3, HMGA2, HMGCLL1, HMGN3, HNRNPA0, HNRNPC, HORMAD2, HPSE2, HS3ST2, HSD17B6, HSPA4, HUNK, IDE, IFNG, IGF1, IGF2R, IKZF2, IL1RN, IL33, IL36G, INTS4, IPMK, IQGAP1, ITCH, ITGA9, ITGAL, ITGB1, ITGB3, ITGB5, ITPK1, ITPR2, ITSN1, ITSN2, JADE2, JARID2, JMJD1C, KALRN, KANSL1, KANSL1L, KANSL2, KAT6A, KCNH5, KCNJ12, KCNMA1, KCTD1, KCTD7, KDM2B, KDM3A, KHDRBS3, KIAA1217, KIAA1549L, KIF15, KIF1B, KIF21A, KITLG, KLF3, KLF7, KLHDC10, KLHL29, KREMEN1, KSR1, KSR2, LAMA1, LAMA2, LAMA3, LANCL1, LCLAT1, LGALS9, LIMCH1, LIMK2, LIMS1, LINGO2, LIPJ, LRP1, LRP1B, LRRC32, LRRC49, LRRC58, LRRC74A, LRRTM4, LSAMP, LTBP2, LY75, LYRM9, MAGEL2, MAP2K4, MAPK9, MAPKAP1, MATR3, MAVS, MBP, MCTP2, ME1, MECOM, MED13L, MEI4, MELK, MFGE8, MFSD11, MGA, MIB1, MICAL3, MIPOL1, MKLN1, MLANA, MN1, MRC2, MRPL45, MRPS6, MRS2, MSH3, MSRB3, MTMR3, MTUS1, MUC13, MYO10, MYO18B, MYO1D, MYOF, MYRFL, MYZAP, NAALADL2, NALF1, NCOA1, NCOR2, NDFIP1, NDUFAF2, NEB, NEIL3, NEK10, NELL2, NGFR, NHEJ1, NID2, NKX2-8, NLRP3, NMUR1, NNT, NOL4, NPEPPS, NR1H4, NR3C1, NRAP, NRF1, NRG2, NRP1, NRXN3, NSD2, NSF, NSUN3, NTN4, NXN, NXPE3, NXPH3, OCA2, OCIAD1, OR4A16, OR6C2, OSBP2, OSBPL10, OSBPL1A, OTOA, OXCT1, OXR1, PACRG, PAH, PAK5, PALD1, PAPOLA, PAPOLG, PARD3, PARD3B, PARD6B, PARN, PARP8, PARVB, PAWR, PAX8, PCDHA13, PCDHB1, PCNX1, PCNX2, PDE4D, PDS5A, PEX14, PHACTR1, PHACTR4, PHF20L1, PHIP, PIGU, PIP5K1B, PLA2G4A, PLA2G4E, PLB1, PLCB1, PLCE1, PLEK, PLEKHF2, PLG, PLOD2, PLPP4, PLSCR4, PLXNA2, POLQ, POLR1A, POLR2M, POLR3B, PPM1H, PPP1CC, PPP1R12A, PPP1R3C, PPP2R2B, PPP3CA, PRIM2, PRIMA1, PRKCB, PRKCE, PRKG1, PRKN, PRRC2C, PRSS16, PRSS55, PSD3, PSKH2, PSMD14, PTCD2, PTK2, PTPN1, PTPN21, PTPRC, PTPRM, PTPRN2, PTPRR, PUM3, R3HCC1L, R3HDM2, RAB1A, RAB27A, RAB30, RAB3C, RAD51AP2, RAD54B, RANBP17, RARB, RASGRF2, RASGRP1, RBBP8, RBFOX1, RBFOX3, RBKS, RBM47, RBMS2, REEP1, REL, RFTN1, RFX4, RGL1, RGS18, RGS21, RGS6, RGS7BP, RHCG, RIN3, RMND5A, RNF19B, RNF2, RNF216, RNF24, ROBO1, ROR1, RORB, RPAP3, RPH3AL, RPIA, RSF1, RSPO3, RSRC1, RTL6, RTN4R, SALL3, SAXO1, SCAF11, SCFD1, SCML4, SCUBE1, SCYL2, SDR9C7, SEMA3A, SENP5, SERTAD2, SH3RF3, SHISAL2A, SHOC2, SIL1, SIPA1L1, SKAP1, SLAIN2, SLC25A21, SLC30A8, SLC30A9, SLC35D4, SLC35G1, SLC38A4, SLC4A10, SLC8A1, SLF2, SLX4IP, SMAD2, SMAD4, SMC3, SMC5, SMCHD1, SMG6, SNAP25, SNX14, SORBS1, SOX5, SPAG16, SPATA31F3, SPECC1, SPECC1L, SPIN1, SPMIP9, SPSB1, SPZ1, SRBD1, SRGAP1, SRRM4, SSH2, ST3GAL3, STEAP4, STK32B, STOX1, STPG2, STX7, SUGCT, TAFA2, TANK, TBC1D1, TBC1D32, TBC1D5, TBX18, TCF12, TCF7L1, TCF7L2, TCIM, TEC, TECTB, TEKT3, TESPA1, TEX2, THADA, THNSL2, THSD7B, TIAM1, TICRR, TJP2, TLL1, TLL2, TMC1, TMCC2, TMCC3, TMCO5A, TMEM117, TMEM131, TMEM161B, TMEM170B, TMEM200A, TMEM248, TMEM270, TMEM33, TMEM44, TMEM45A, TMIGD1, TMTC3, TNKS2, TNR, TPST1, TRAK2, TRIM67, TRIO, TRPC7, TRPM6, TRPS1, TSHZ2, TSNARE1, TSNAX, TSPAN11, TTBK2, TTC28, TTC39B, TUT7, TYR, TYW1, UBE2D1, UBE2D2, UBE2H, UBE2K, UBR1, UHRF2, UNC13B, UNC5C, UNC5D, UNC80, UNCX, UQCRFS1, USP15, USP31, USP6NL, UTP25, VKORC1L1, VSNL1, VTI1A, VWA3B, WAPL, WASHC3, WDPCP, WNT3, WWOX, XPNPEP1, XPR1, XRCC2, XXYLT1, YLPM1, YPEL5, YWHAH, ZBTB7C, ZCCHC10, ZCCHC7, ZDHHC19, ZFHX3, ZFP64, ZMAT4, ZNF148, ZNF281, ZNF385B, ZNF385D, ZNF521, ZNF652, ZNF703, ZNF783, ZNRF3, ZRANB3, ZSWIM6, ZZEF1
Column: 44154_2025_252_MOESM1_ESM.xlsx-Table_S8-Unnamed_4

Paper: PMC12553695
